Source: Rummagene, which extracts columns of genes from supplementary tables. Genes are given as human symbols even where the study used another organism, and not in the table's order.

Genes (6): BSG CTSL NRP1 ACE2 DPP4 TPCN2
Column: mbio.02308-22-s0007.docx-0-Genes

Genes (22): SYPL1 CCL3 BSG ACE2 SLC44A1 FURIN BST2 SLC16A2 NRP1 ISG15 DPP4 CTSL CXCL3 IFITM1 TMPRSS2 MEF2C TPCN2 AXL GAPDH MX1 AQP4 IFI6
Column: mbio.02308-22-s0008.docx-0-Gene

Paper: PMC9765283
